Source: Rummagene, which extracts columns of genes from supplementary tables. Genes are given as human symbols even where the study used another organism, and not in the table's order.

Genes (7): CXCL10 CXCL11 HERC5 HPRT1 MX2 TRIM22 ZNF395
Column: MI2017-1248201.nxml--Gene_name
Caption: well known ISGs such as CXCL10, CXCL11, IFIT1, IFIT2, TRIM22, HERC5, MX2, and ISG15 (**Table 2**)  List of known ISGs which depend for their full activation by IFNα on ZNF395, identified in RTS3b keratinocytes by microarrayCXCL10UBE2D1INHBATMEM27SYCP2CYP4F2CXCL11IFIT2IFIT1H19TRIM22C4orf32CREBL2CMPK2CINPITGB4ZNF702PHERC5MT1FPEG10AMIGO2MX2OPTNISG15ITGB3

Genes (23): AMIGO2 CINP CLTRN CMPK2 CREBL2 CXCL10 CXCL11 CYP4F2 FAM241A HERC5 IFIT1 IFIT2 INHBA ISG15 ITGB3 ITGB4 MT1F MX2 OPTN PEG10 SYCP2 TRIM22 UBE2D1
Column: MI2017-1248201.nxml--Gene_symbol

Paper: PMC5339479
